Paper: PMC11384955
Gene lists read by software from the paper's tables and supplementary files (Rummagene). Names were converted to human gene symbols, whatever the organism studied; row order is not kept.

Column: mmc1.pdf-7-Gene_ID; mmc1.pdf-7-Gene; mmc4.pdf-35-Gene_ID; mmc4.pdf-35-Gene
Genes (14): AHSP, ITGAM, ITGAD, SLC5A2, RNF40, KRABD5, BCKDK, RUSF1, HSD3B7, ZNF668, STX4, TGFB1I1, ITGAX, ARMC5
